Paper: PMC11543851
Gene lists read by software from the paper's tables and supplementary files (Rummagene). Names were converted to human gene symbols, whatever the organism studied; row order is not kept.

Column: 42003_2024_7184_MOESM1_ESM.pdf-1-Kinase_Name
Genes (8): AKT1, AKT2, AKT3, DAPK1, DAPK2, DAPK3, PKD1, STK17B
